Paper: PMC8908100
Gene lists read by software from the paper's tables and supplementary files (Rummagene). Names were converted to human gene symbols, whatever the organism studied; row order is not kept.

Column: Data_Sheet_1.DOCX-0-S23
Caption: of the word post-traumatic epilepsy, traumatic brain injury, and cognitive impairment, as detailed in **Supplementary Material 1**  Click here for additional data file
Genes (7): PSMD1, RPS13, RPS15, RPS17, RPS19, RPS21, RPS5
